Paper: PMC12285964
Gene lists read by software from the paper's tables and supplementary files (Rummagene). Names were converted to human gene symbols, whatever the organism studied; row order is not kept.

Column: clockssleep-07-00033.nxml-Table_2-ID
Genes (8): CSNK2B, SKIL, EZH2, SIRT6, EP400, WDR5, GSK3B, HDAC3
